Paper: PMC10670978
Source: Rummagene, which extracts columns of genes from supplementary tables. Genes are given as human symbols even where the study used another organism, and not in the table's order.

Column: ijms-24-16391.nxml--Gene_Symbol
Caption: reference control. Primers were designed to span exon–exon junctions, eliminating undesirable genomic DNA amplification (**Table 3**)  List of primers used in this studyβ-actinABCC6CDH1CDH2CDH17FLNCITGA2ITGA6MATN2VIM
Genes (19): CDH17, UNC13C, JAM3, FADS6, PLCB2, MATN2, SLC22A7, RAB27B, FLNC, ISM1, LYVE1, DHRS9, RIPPLY3, MMP7, GLIPR1, NXPH3, ABCG8, ICAM2, PITPNM3

Column: ijms-24-16391.nxml--Gene
Genes (8): VIM, CDH1, MATN2, ITGA6, CDH2, FLNC, CDH17, ITGA2
